Paper: PMC4013158
Source: Rummagene, which extracts columns of genes from supplementary tables. Genes are given as human symbols even where the study used another organism, and not in the table's order.

Column: cc-13-1063.nxml--Human_homolog
Caption: exact funding amounts and the number of published papers for each gene may differ, **Table 2**  Table 2. Summary of the available funding and citation dataCellular response to stressMAPK14MAPK8SOD1 or sod-1SOD2 or sod-2CDKN1ASIRT1 or sir2 or dSir2MAPK1 or mpk1HDAC6MAPK9HDAC2RXRAWNT5AGSK3 or sggMAPK10GADD45AGADD45GFOXA3 or HNF3G or TCF3GMAPK12SIRT7Insulin-like signalingPPARGAKT1 or akt-1PPARAAKT2 or akt-2HDAC5SHC1HDAC9GSK3AEIF4EBP1 or d4EBPRegulation of translationMAPK1EIF4EPTK2BEIF4G1 or EIF4GTotal
Genes (13): CDKN2D, HCFC1, HSPB8, IL6, MAPK8, PTEN, RORC, RPS6KB1, SGK1, SIRT1, SIRT6, SOD1, SOD2

Column: cc-13-1063.nxml--Process
Genes (22): CDKN1A, EIF4E, GADD45A, GADD45G, GSK3A, HDAC2, HDAC5, HDAC6, HDAC9, MAPK1, MAPK10, MAPK12, MAPK14, MAPK8, MAPK9, PPARA, PPARG, PTK2B, RXRA, SHC1, SIRT7, WNT5A
